Paper: PMC13565543
Source: Rummagene, which extracts columns of genes from supplementary tables. Genes are given as human symbols even where the study used another organism, and not in the table's order.

Column: v1.xml-Table_4-Gene
Genes (12): CCND1, CDK4, CDK6, CRKL, EGFR, EIF4A1, MTOR, MYC, NUP62, PCNA, PIK3CA, RELA

Column: v1.xml-Table_1-Gene
Genes (9): CCND1, CXCL12, EGFR, GAPDH, MMP9, MYC, PCNA, TGFB1, VEGFA
